Source: Rummagene, which extracts columns of genes from supplementary tables. Genes are given as human symbols even where the study used another organism, and not in the table's order.

Genes (40): ACAA2, ACADL, ACADM, ACADSB, ACADVL, ACAT1, ACOX1, ACOX3, ACSL1, ACSL3, ACSL4, ACSL5, ADH1A, ADH4, ADH5, ALDH2, ALDH3A2, ALDH9A1, ALDOC, CPT2, CYP4A11, DERA, ECHS1, EHHADH, FBP1, GPI, H6PD, HADH, HADHA, HADHB, PFKL, PFKP, PGD, PGM1, PGM2, PRPS1, RPIA, TALDO1, TKT, TKTL2
Column: 40170_2016_161_MOESM1_ESM.docx-1-Gene

Genes (34): ACSS1, ACSS2, ADH1A, ADH4, ADH5, AKR1A1, ALDH1A3, ALDH2, ALDH3A1, ALDH3A2, ALDH3B2, ALDH9A1, ALDOC, BPGM, DLAT, ENO1, ENO2, FBP1, GAPDH, GPI, HK1, HK2, LDHA, LDHB, PDHB, PFKL, PFKP, PGAM1, PGAM2, PGAM4, PGK1, PGM1, PGM2, TPI1
Column: 40170_2016_161_MOESM1_ESM.docx-1-Gene_1

Genes (40): ATP5F1B, ATP5F1E, ATP5MC1, ATP5MC2, ATP5MF, ATP6V0B, ATP6V0D2, ATP6V0E2, ATP6V1A, ATP6V1C1, ATP6V1G1, ATP6V1G3, COX17, COX5A, COX6A1, COX7A1, COX7A2L, COX8A, CYC1, MT-ND5, MT-ND6, NDUFA1, NDUFA2, NDUFA8, NDUFB10, NDUFB4, NDUFB5, NDUFB9, NDUFC2, NDUFS1, NDUFS6, NDUFS7, NDUFV2, PPA1, PPA2, SDHB, TCIRG1, UQCR10, UQCRH, UQCRQ
Column: 40170_2016_161_MOESM1_ESM.docx-2-Gene

Genes (40): ATP12A, ATP4B, ATP5F1A, ATP5F1C, ATP5F1D, ATP5ME, ATP5MG, ATP5PD, ATP5PO, ATP6AP1, ATP6V0A2, ATP6V0A4, ATP6V0E1, ATP6V1B1, ATP6V1B2, ATP6V1D, ATP6V1E1, ATP6V1F, ATP6V1H, COX4I2, COX6B1, COX6B2, COX7A2, COX7B, NDUFA5, NDUFA7, NDUFA9, NDUFAB1, NDUFB1, NDUFB2, NDUFC1, NDUFS3, NDUFS4, NDUFS5, SDHC, SDHD, UQCR11, UQCRC1, UQCRC2, UQCRFS1
Column: 40170_2016_161_MOESM1_ESM.docx-2-Gene_1

Genes (9): COX11, COX6A2, COX6C, MT-CO2, MT-ND2, NDUFA6, NDUFB6, NDUFB8, NDUFS2
Column: 40170_2016_161_MOESM1_ESM.docx-2-Gene_2

Genes (40): ADCY5, ADSL, ADSS2, AK2, CANT1, ENTPD1, ENTPD3, ENTPD5, ENTPD6, GART, GUCY1A1, GUCY1B1, IMPDH2, ITPA, NME1, NPR2, NT5E, NUDT9, PAICS, PAPSS1, PDE11A, PDE1C, PDE3B, PDE4A, PDE4D, PDE5A, PDE7B, PDE8B, PDE9A, PNP, PNPT1, POLD2, POLR1A, POLR1B, POLR1D, POLR2D, POLR2H, POLR3GL, PRPS1, RRM2
Column: 40170_2016_161_MOESM1_ESM.docx-3-Gene

Genes (40): ADCY2, ADCY3, ADCY4, ADCY6, ADCY9, ADSS1, AK1, AK5, APRT, ATIC, DGUOK, ENPP1, ENPP3, FHIT, GMPR, GMPS, GUCY2C, GUCY2D, GUK1, HPRT1, IMPDH1, NME4, NT5C, NT5C2, NUDT2, NUDT5, PAPSS2, PDE1A, PDE2A, PDE4B, PDE6B, PDE6H, PFAS, POLE3, POLR1C, POLR2I, POLR2J2, POLR2J3, POLR3A, PPAT
Column: 40170_2016_161_MOESM1_ESM.docx-3-Gene_1; 40170_2016_161_MOESM1_ESM.docx-3-Logistic_Regression_Model_3

Genes (11): ADA, ADCY10, AK4, NME5, NME7, PDE4C, POLE, POLR1H, POLR2B, POLR2F, PRIM2
Column: 40170_2016_161_MOESM1_ESM.docx-3-Gene_2

Genes (40): CANT1, CMPK1, CMPK2, CTPS2, DCTD, DPYD, DPYS, ENTPD1, ENTPD3, ENTPD5, ENTPD6, ITPA, NME1, NME4, NME7, NT5C, NT5C2, NT5E, NUDT2, PNP, PNPT1, POLD2, POLE3, POLR1A, POLR1B, POLR1C, POLR1D, POLR1H, POLR2D, POLR2H, POLR2I, POLR2J2, POLR2J3, POLR3A, POLR3GL, RRM2, TXNRD2, UCK2, UMPS, UPP2
Column: 40170_2016_161_MOESM1_ESM.docx-4-Gene

Genes (29): ACLY, ACO1, ACO2, CS, CTPS1, DHODH, DLAT, FH, IDH1, IDH2, IDH3A, IDH3B, IDH3G, MDH1, MDH2, NME5, OGDH, PCK1, PCK2, PDHB, POLE, POLR2B, POLR2C, POLR2F, PRIM2, RRM1, SDHB, SDHC, SDHD
Column: 40170_2016_161_MOESM1_ESM.docx-4-Gene_1

Genes (37): ACADL, ACADVL, ACSL1, ALDH1A3, ALDH3A2, ATP5MC1, ATP5MF, ATP6V0C, ATP6V1C1, ATP6V1E2, COX6C, COX7A2, CYP4A11, ENO1, GAPDH, GPI, HADHB, HK1, LDHA, LDHB, NDUFA1, NDUFAB1, NDUFB2, NDUFB3, NDUFC1, NDUFC2, NDUFV1, PGAM1, PGAM4, PGK1, PGM1, PGM2, PKM, PPA2, TPI1, UQCRFS1, UQCRH
Column: 40170_2016_161_MOESM1_ESM.docx-5-Gene

Genes (40): ATP4A, ATP5F1A, ATP5F1B, ATP5F1C, ATP5F1E, ATP5MC2, ATP5ME, ATP5MG, ATP5PB, ATP5PF, ATP5PO, ATP6V0A1, ATP6V0A2, ATP6V0B, ATP6V0D1, ATP6V0E1, ATP6V1A, ATP6V1B2, ATP6V1D, ATP6V1G1, ATP6V1G2, ATP6V1H, COX11, COX15, COX5A, COX6A1, COX7A1, COX8A, CYC1, MT-CO2, MT-CO3, MT-ND6, NDUFA2, NDUFA5, NDUFB1, NDUFB4, NDUFB5, NDUFB6, NDUFB9, NDUFS5
Column: 40170_2016_161_MOESM1_ESM.docx-5-Gene_1

Genes (15): COX5B, COX7B, COXFA4L2, MT-ND2, NDUFA11, NDUFA8, NDUFA9, NDUFS2, NDUFV2, NDUFV3, SDHA, SDHC, SDHD, UQCR11, UQCRC2
Column: 40170_2016_161_MOESM1_ESM.docx-5-Gene_2

Genes (36): CANT1, DCK, DHODH, DPYD, ENTPD1, ENTPD5, GPI, HPRT1, NT5C, NT5E, NT5M, PDE4D, PGM1, PGM2, PNP, PNPT1, POLA1, POLD2, POLE2, POLE3, POLE4, POLR2A, POLR2B, POLR2H, POLR2I, POLR2K, POLR3K, PRPS1, RPE, RRM1, RRM2, TALDO1, TK1, TXNRD1, TYMS, UPRT
Column: 40170_2016_161_MOESM1_ESM.docx-6-Gene

Genes (39): ADCY1, ADCY5, ADPRM, AK4, AK5, ATIC, CANT1, ENTPD1, ENTPD5, GART, GMPR, GMPS, GUCY1A1, NT5C, NT5E, NT5M, PDE10A, PDE1A, PDE2A, PDE3A, PDE3B, PDE5A, PDE7B, PKM, PNPT1, POLA1, POLD2, POLE2, POLE3, POLE4, POLR2A, POLR2B, POLR2H, POLR2I, POLR2K, POLR3GL, POLR3K, PRPS1, RRM1
Column: 40170_2016_161_MOESM1_ESM.docx-6-Gene_1

Genes (32): ACADL, ACADVL, ACAT1, ACOX3, ACSL1, ALDH1A3, ALDH2, ALDOA, ALDOC, CPT1A, DLAT, ENO1, FBP1, GAPDH, GPI, H6PD, LDHA, LDHB, PFKL, PFKP, PGD, PGK1, PGLS, PGM2, PKM, PRPS1L1, PRPS2, RPE, TALDO1, TKT, TKTL2, TPI1
Column: 40170_2016_161_MOESM1_ESM.docx-7-Gene

Genes (36): ADCY2, ADCY5, ADPRM, ADSS2, AMPD3, ATIC, CANT1, ENPP3, GART, GMPR, GMPS, GUCY1A1, GUK1, HPRT1, NT5C1B, PAICS, PDE11A, PDE4D, PDE5A, PDE6A, PDE7B, PKM, PNPT1, POLE2, POLE3, POLR1A, POLR2A, POLR2B, POLR2E, POLR2H, POLR2K, POLR3F, PRPS1L1, PRUNE1, RRM1, RRM2
Column: 40170_2016_161_MOESM1_ESM.docx-7-Gene_1

Genes (20): ACLY, ACO1, DLAT, DLD, ENTPD1, ENTPD5, FH, IDH1, IDH2, IDH3A, ITPA, NT5C2, PDE10A, PDE3A, PDE8A, PFAS, PRPS1, PRPS2, SDHA, SDHB
Column: 40170_2016_161_MOESM1_ESM.docx-7-Gene_2; 40170_2016_161_MOESM1_ESM.docx-7-Logistic_Regression_Model_4

Genes (23): CANT1, CMPK1, CTPS2, DUT, ENTPD1, ENTPD5, NT5C1B, PNPT1, POLE2, POLE3, POLR1A, POLR2A, POLR2B, POLR2E, POLR2H, POLR2K, POLR3F, PRIM2, RRM1, RRM2, TXNRD1, UCKL1, UMPS
Column: 40170_2016_161_MOESM1_ESM.docx-8-Gene

Genes (33): ATP4B, ATP5F1A, ATP5F1C, ATP5MC1, ATP5MF, ATP5MG, ATP6V0A2, ATP6V0B, ATP6V1A, ATP6V1C1, COX5A, COX6B1, COX6C, COX7A2, COX7B, COX8A, LHPP, NDUFA5, NDUFAB1, NDUFB2, NDUFB3, NDUFB5, NDUFB6, NDUFB9, NDUFC2, NDUFS5, NDUFS6, PPA1, PPA2, SDHD, UQCRB, UQCRC2, UQCRH
Column: 40170_2016_161_MOESM1_ESM.docx-8-Gene_1; 40170_2016_161_MOESM1_ESM.docx-8-Logistic_Regression_Model_3

Paper: PMC5142400
